Source: Rummagene, which extracts columns of genes from supplementary tables. Genes are given as human symbols even where the study used another organism, and not in the table's order.

Genes (145): ABAT ADCY5 ADNP AGAP2 AHDC1 ANK2 ANK3 APC ARHGEF9 ASTN2 ASXL3 ATP2B2 ATRX BCKDK BRCA2 BRINP1 CACNA1D CACNA1E CACNA2D3 CAMK2A CAMTA1 CASK CCDC91 CELF4 CEP41 CHD8 CHRM3 CLSTN2 CLSTN3 CNTN4 CTTNBP2 CUX1 CX3CR1 DIP2C DLGAP2 DNER DNMT3A DPP6 DSCAM DST DYNC1H1 ELAVL2 ERBB4 FEZF2 FGFBP3 FOXP2 GABRA5 GABRB3 GAD1 GALNT13 GAP43 GOLM2 GPR85 GRIA1 GRIK2 GRIN2B GRM7 HIVEP3 HTR3A HYDIN ICA1 IL1RAPL1 JAKMIP1 KAT2B KCNQ2 KCNQ3 KDM5B KLC2 KMT2C KMT2E LAMB1 LRFN2 MAP2 MAPK8IP2 MECP2 MED13 MEF2C MYO16 MYO5C NACC1 NBEA NCKAP5L NLGN3 NRCAM NRP2 NRXN2 NRXN3 NUP133 OPHN1 OTX1 PAFAH1B1 PCDH11X PCDH15 PCDHGA11 PHIP PIK3CG PLCB1 PRICKLE2 PRKCB PRODH PTEN RANBP17 RBMS3 RFX3 RGS7 RIMS1 ROBO1 ROBO2 SCN8A SCN9A SEZ6L2 SH3KBP1 SHANK1 SHANK2 SLC1A1 SLC25A12 SLC25A39 SLC35B1 SLC4A10 SLC6A1 SNAP25 SNRPN SRRM4 STK39 STX1A STXBP1 SYN1 SYN2 SYN3 SYNJ1 TANC2 TERT TET2 TOP3B TRIO TRIP12 TSPOAP1 UBE2H UBE3A UBN2 UNC13A UNC79 WNK3 ZBTB20 ZSWIM5
Column: 13229_2020_409_MOESM3_ESM.xlsx-SFARIneoneooverlap-gene_symbol
Caption: FDR adjusted p values for all differentially expressed genes are listed in Additional file **3**  Additional file 3: Table S2. RNA-seq data from E12.5 neocortices, accompanies Fig. 3

Genes (152): ABAT ACE ADCY5 AFF2 AFF4 AGAP2 AHDC1 AKAP9 AMT ANK2 ANK3 APC ARHGEF9 ARID1B ARNT2 ASH1L ASTN2 ASXL3 ATG7 ATRX AUTS2 BCKDK BIRC6 BRINP1 BTAF1 CACNA1H CACNA1I CACNA2D3 CAMTA1 CCDC91 CELF4 CEP41 CHD2 CHD5 CHD8 CHMP1A CLSTN2 CLSTN3 CMIP CUX1 DAGLA DEAF1 DIP2C DLGAP2 DNER DNMT3A DSCAM DYNC1H1 ERBB4 ERMN FAN1 FGFBP3 FOXP2 GABRB3 GAD1 GALNT13 GNA14 GNB1L GPHN GPX1 GRIA1 GRIN2B HIVEP3 HTR3A ICA1 INTS6 JMJD1C KAT6A KCNMA1 KCNQ2 KCNT1 KDM5B KDM6B KLC2 KMT2C KMT2E LRFN2 MAP2 MAPK1 MAPK8IP2 MARK1 MCM4 MECP2 MED12 MED13 MED13L MYO5A NBEA NCKAP5 NCKAP5L NCOR1 NLGN3 NRXN2 NRXN3 NUAK1 OFD1 PAFAH1B1 PCDH10 PCDHGA11 PDE4B PDZD4 PHF3 PHIP PLCB1 PRKCB PTEN PTPN11 RBMS3 RFX3 RIMS1 ROBO1 ROBO2 SCN8A SH3KBP1 SHANK1 SHANK2 SLC12A5 SLC16A7 SLC25A12 SLC25A39 SLC35B1 SLC6A1 SRGAP3 SRRM4 STXBP1 SYN1 SYN3 SYNJ1 TANC2 TCF20 TERT TET2 TNRC6B TOMM20 TOP3B TRIM33 TRIO TRIP12 TSHZ3 TSPOAP1 UBE2H UBE3A UBL7 UBN2 UBR5 UNC13A UNC79 VRK3 WDFY3 WNK3 ZBTB20 ZSWIM5
Column: 13229_2020_409_MOESM3_ESM.xlsx-SFARIneo-overlap-gene_symbol
Caption: FDR adjusted p values for all differentially expressed genes are listed in Additional file **3**  Additional file 3: Table S2. RNA-seq data from E12.5 neocortices, accompanies Fig. 3

Paper: PMC7905672
